Source: Rummagene, which extracts columns of genes from supplementary tables. Genes are given as human symbols even where the study used another organism, and not in the table's order.

Genes (1446): A4GALT, A4GNT, AACS, AADAC, AADAT, AASS, ABAT, ABCA1, ABCB11, ABCB4, ABCC1, ABCC3, ABCC4, ABO, ACAA1, ACACA, ACACB, ACAD10, ACAD11, ACAD8, ACAD9, ACADM, ACADS, ACADSB, ACAT1, ACAT2, ACHE, ACLY, ACMSD, ACO1, ACO2, ACOT12, ACOT2, ACOT8, ACOX1, ACOX2, ACOX3, ACP1, ACP2, ACSL1, ACSL3, ACSL4, ACSL5, ACSM1, ACSS1, ACSS2, ACY1, ACY3, ACYP1, ACYP2, ADA, ADCY1, ADCY10, ADCY2, ADCY3, ADCY4, ADCY5, ADCY6, ADCY7, ADCY8, ADCY9, ADH1A, ADH1B, ADH1C, ADH4, ADH5, ADH6, ADH7, ADHFE1, ADK, ADSL, ADSS1, ADSS2, AGA, AGL, AGMAT, AGPAT1, AGPAT2, AGPAT3, AGPAT4, AGPAT5, AGPS, AGXT, AGXT2, AHCY, AHCYL1, AHCYL2, AICDA, AK1, AK2, AK3, AK5, AK7, AKR1A1, AKR1B1, AKR1C1, AKR1C4, AKR1D1, AKR7A2, ALAD, ALAS1, ALAS2, ALDH18A1, ALDH1A1, ALDH1A2, ALDH1A3, ALDH1B1, ALDH1L1, ALDH2, ALDH3A1, ALDH3A2, ALDH3B1, ALDH3B2, ALDH4A1, ALDH5A1, ALDH6A1, ALDH7A1, ALDH9A1, ALDOA, ALDOB, ALDOC, ALG1, ALG10, ALG12, ALG2, ALG3, ALG5, ALG6, ALG8, ALOX12, ALOX12B, ALOX15, ALOX15B, ALOX5, ALPG, ALPI, ALPL, ALPP, AMACR, AMD1, AMDHD2, AMPD1, AMPD2, AMPD3, AMT, AMY1A, AMY2A, AMY2B, AOC2, AOC3, AOX1, APRT, AQP8, AQP9, ARG1, ARG2, ARSA, ARSB, ASAH1, ASL, ASMT, ASNS, ASPA, ASRGL1, ASS1, ATIC, ATP10A, ATP1A1, ATP1A2, ATP1A3, ATP1A4, ATP1B1, ATP1B2, ATP1B3, ATP1B4, ATP2B1, ATP2B2, ATP2B3, ATP2B4, ATP4A, ATP4B, ATP5F1A, ATP5F1B, ATP5F1C, ATP5F1D, ATP5F1E, ATP5MC1, ATP5MC2, ATP5MC3, ATP5ME, ATP5MF, ATP5MG, ATP5PB, ATP5PD, ATP5PF, ATP6V0A1, ATP6V0A2, ATP6V0A4, ATP6V0B, ATP6V0C, ATP6V0D1, ATP6V0D2, ATP6V1A, ATP6V1B1, ATP6V1B2, ATP6V1C1, ATP6V1C2, ATP6V1D, ATP6V1E1, ATP6V1E2, ATP6V1F, ATP6V1G1, ATP6V1G2, ATP6V1G3, ATP6V1H, ATP8A1, AUH, B3GALNT1, B3GALT4, B3GALT5, B3GALT6, B3GAT1, B3GAT2, B3GAT3, B3GNT2, B3GNT3, B3GNT4, B3GNT5, B3GNT6, B3GNT7, B3GNT8, B4GALNT1, B4GALT1, B4GALT2, B4GALT3, B4GALT5, B4GALT7, BAAT, BBOX1, BCAT1, BCAT2, BCKDHA, BCKDHB, BCO1, BDH1, BHMT, BHMT2, BLVRA, BLVRB, BPGM, BPNT1, BTD, C1GALT1, CA1, CA12, CA13, CA14, CA2, CA3, CA4, CA5A, CA5B, CA6, CA7, CA8, CA9, CAD, CANT1, CAT, CBR1, CBS, CD38, CDA, CDIPT, CDO1, CDS1, CDS2, CEPT1, CERK, CERT1, CES2, CH25H, CHAT, CHDH, CHIA, CHIT1, CHKA, CHKB, CHPF, CHPF2, CHPT1, CHST1, CHST11, CHST12, CHST13, CHST2, CHST3, CHST4, CHST5, CHST6, CHST7, CHSY1, CHSY3, CKB, CKM, CKMT1B, CKMT2, CLC, CLYBL, CMAS, CNDP1, COASY, COMT, COMTD1, COQ2, COQ3, COQ6, COQ7, COX4I1, COX4I2, COX5A, COX5B, COX6A1, COX6A2, COX6B1, COX6B2, COX6C, COX7A1, COX7A2, COX7A2L, COX7B, COX7B2, COX7C, COX8A, COX8C, COXFA4, CPOX, CPS1, CPT1A, CPT1B, CPT1C, CPT2, CRAT, CRLS1, CROT, CS, CSAD, CSGALNACT1, CSGALNACT2, CTH, CTPS1, CTPS2, CYB5D1, CYBRD1, CYC1, CYP11A1, CYP11B1, CYP11B2, CYP17A1, CYP19A1, CYP1A1, CYP1A2, CYP1B1, CYP21A2, CYP24A1, CYP27A1, CYP2A13, CYP2A6, CYP2C18, CYP2C19, CYP2C8, CYP2C9, CYP2D6, CYP2E1, CYP2F1, CYP39A1, CYP3A4, CYP3A43, CYP3A5, CYP3A7, CYP46A1, CYP4A11, CYP4F12, CYP4F2, CYP4F3, CYP4F8, CYP51A1, CYP7A1, DAD1, DAO, DBH, DBT, DCK, DCT, DCTD, DCXR, DDC, DDO, DDOST, DGAT1, DGAT2, DGKA, DGKB, DGKD, DGKE, DGKG, DGKH, DGKI, DGKQ, DGKZ, DGUOK, DHCR24, DHCR7, DHFR, DHODH, DLAT, DLD, DLST, DMGDH, DNMT1, DNMT3A, DNMT3B, DNMT3L, DOLPP1, DOT1L, DPAGT1, DPM1, DPM2, DPM3, DPYD, DPYS, DPYSL2, DPYSL3, DTYMK, DUOX1, DUOX2, DUT, EBP, ECH1, ECHDC2, ECHS1, ECI1, EHHADH, ELOVL1, ELOVL2, ELOVL3, ELOVL4, ELOVL5, ELOVL6, ELOVL7, ENGASE, ENO1, ENO2, ENO3, ENPP1, ENPP2, ENPP3, ENTPD1, ENTPD2, ENTPD3, ENTPD4, ENTPD5, ENTPD6, EPX, ESD, ETFA, ETFB, ETFDH, ETNK1, ETNK2, ETNPPL, EXT1, EXT2, EXTL1, EXTL2, EXTL3, FADS1, FADS2, FADS3, FADS6, FAH, FAHD1, FASN, FBP1, FBP2, FCSK, FDFT1, FDPS, FECH, FH, FLAD1, FOLR1, FOLR3, FPGS, FPGT, FTCD, FTH1, FTMT, FUCA1, FUCA2, FUT1, FUT3, FUT8, FUT9, G6PC1, G6PC2, G6PC3, G6PD, GAA, GAD1, GAD2, GAL3ST1, GALC, GALE, GALK1, GALK2, GALNS, GALNT1, GALNT10, GALNT11, GALNT12, GALNT13, GALNT14, GALNT15, GALNT2, GALNT3, GALNT4, GALNT5, GALNT6, GALNT7, GALNT8, GALNT9, GALT, GAMT, GANC, GAPDH, GAPDHS, GART, GATM, GBA1, GBA3, GBE1, GBGT1, GCAT, GCDH, GCH1, GCK, GCLC, GCLM, GCNT1, GCNT2, GCNT3, GCNT4, GCSH, GDA, GFPT1, GFPT2, GFUS, GGH, GGPS1, GGT1, GK, GK2, GK3, GLA, GLB1, GLCE, GLDC, GLO1, GLRX, GLRX2, GLS, GLS2, GLUD1, GLUD2, GLUL, GMDS, GMPPA, GMPPB, GMPR, GMPR2, GMPS, GNE, GNMT, GNPAT, GNPDA1, GNPDA2, GNPNAT1, GNS, GOT1, GOT2, GPAA1, GPAM, GPAT4, GPD1, GPD2, GPI, GPT, GPT2, GPX1, GPX2, GPX3, GPX4, GPX5, GPX6, GPX7, GPX8, GRHPR, GSR, GSS, GSTM1, GSTZ1, GUCY1A1, GUCY1A2, GUCY1B1, GUCY2C, GUCY2D, GUCY2F, GUK1, GUSB, GYG1, GYG2, GYS1, GYS2, H6PD, HAAO, HACD1, HACD2, HACD3, HACD4, HADHA, HADHB, HAGH, HAGHL, HAL, HAO1, HAO2, HAS1, HAS2, HAS3, HCCS, HCST, HDC, HEXA, HEXB, HGD, HIBADH, HIBCH, HK1, HK2, HK3, HKDC1, HLCS, HMBS, HMGCL, HMGCLL1, HMGCR, HMGCS1, HMGCS2, HMOX1, HMOX2, HNMT, HPD, HPGDS, HPRT1, HS2ST1, HS3ST1, HS3ST2, HS3ST3A1, HS3ST3B1, HS3ST4, HS3ST5, HS3ST6, HS6ST1, HS6ST2, HS6ST3, HSD11B1, HSD11B2, HSD17B1, HSD17B12, HSD17B2, HSD17B3, HSD17B4, HSD17B7, HSD17B8, HSD3B1, HSD3B2, HSD3B7, IDH1, IDH2, IDH3A, IDH3B, IDH3G, IDI1, IDI2, IDS, IDUA, IMPA1, IMPA2, IMPDH1, IMPDH2, INMT, INPP1, INPP4A, INPP4B, INPP5A, INPP5B, INPP5D, INPP5E, INPPL1, IPMK, IREB2, ISYNA1, ITPA, ITPKA, ITPKB, ITPKC, IVD, KHK, KMO, KMT2C, KMT2D, KYAT1, KYNU, LALBA, LCAT, LCT, LDHA, LDHAL6A, LDHAL6B, LDHB, LDHC, LDHD, LGALS13, LIPC, LIPF, LIPG, LPL, LPO, LRAT, LSS, LTA4H, LTC4S, MAN1A1, MAN1A2, MAN1B1, MAN1C1, MAN2A1, MAN2A2, MAN2B1, MAN2C1, MANBA, MANSC1, MAOA, MAOB, MAT1A, MAT2A, MAT2B, MCAT, MCCC1, MCCC2, MCEE, MDH1, MDH1B, MDH2, ME1, ME2, ME3, MGAM, MGAT1, MGAT2, MGAT3, MGAT4A, MGAT4B, MGAT5, MGLL, MGST2, MGST3, MIOX, MLYCD, MMAA, MMUT, MOGAT1, MOGAT2, MOGS, MOXD1, MPI, MPO, MPST, MSMO1, MTAP, MTHFD1, MTHFD2, MTHFR, MTHFS, MTMR3, MTR, MVD, MVK, NADK, NADSYN1, NAGA, NAGK, NAGLU, NAGS, NANS, NDST1, NDST2, NDST3, NDST4, NDUFA1, NDUFA10, NDUFA11, NDUFA12, NDUFA13, NDUFA2, NDUFA3, NDUFA5, NDUFA6, NDUFA7, NDUFA8, NDUFA9, NDUFAB1, NDUFB1, NDUFB10, NDUFB2, NDUFB3, NDUFB4, NDUFB5, NDUFB6, NDUFB7, NDUFB8, NDUFB9, NDUFC1, NDUFC2, NDUFS1, NDUFS2, NDUFS3, NDUFS4, NDUFS5, NDUFS6, NDUFS7, NDUFS8, NDUFV1, NDUFV2, NDUFV3, NEU1, NEU2, NEU4, NME1, NME2, NME3, NME4, NME6, NME7, NMNAT1, NMNAT2, NMNAT3, NNMT, NNT, NOS1, NOS3, NPR1, NPR2, NSDHL, NT5C, NT5C1B, NT5C2, NT5E, NT5M, NUDT2, NUDT5, NUDT9, OAT, OCRL, ODC1, OGDH, OPLAH, OTC, OXCT1, OXCT2, P4HA1, P4HA2, P4HB, PAFAH1B1, PAFAH1B2, PAFAH1B3, PAFAH2, PAH, PAICS, PANK1, PANK2, PANK3, PANK4, PAPSS1, PAPSS2, PC, PCBD1, PCCA, PCCB, PCK1, PCK2, PCYT1A, PCYT1B, PCYT2, PDE10A, PDE11A, PDE1A, PDE1B, PDE1C, PDE2A, PDE3A, PDE3B, PDE4A, PDE4B, PDE4C, PDE4D, PDE5A, PDE6A, PDE6B, PDE6C, PDE6D, PDE6G, PDE6H, PDE7A, PDE7B, PDE8A, PDE8B, PDE9A, PDHA1, PDHA2, PDHB, PDHX, PDXK, PDXP, PEMT, PFAS, PFKFB1, PFKFB2, PFKFB3, PFKFB4, PFKL, PFKM, PFKP, PGAM1, PGAM2, PGAP1, PGD, PGGHG, PGK1, PGK2, PGLS, PGM1, PGM2, PGM3, PGS1, PHGDH, PHOSPHO1, PHYH, PI4K2A, PIGA, PIGB, PIGC, PIGF, PIGG, PIGH, PIGK, PIGL, PIGM, PIGN, PIGO, PIGP, PIGQ, PIGS, PIGT, PIGV, PIGW, PIGX, PIGZ, PIK3C2A, PIK3C2B, PIK3C2G, PIK3C3, PIK3CA, PIK3CB, PIK3CD, PIK3CG, PIK3R1, PIK3R2, PIK3R3, PIK3R5, PIP5K1A, PIP5K1B, PIP5K1C, PIPOX, PISD, PKLR, PKM, PLA2G10, PLA2G12A, PLA2G1B, PLA2G2A, PLA2G2D, PLA2G2E, PLA2G2F, PLA2G3, PLA2G4A, PLA2G5, PLA2G6, PLA2G7, PLCB1, PLCB2, PLCB3, PLCB4, PLCD1, PLCD3, PLCD4, PLCE1, PLCG1, PLCG2, PLCH1, PLCH2, PLCL1, PLCXD2, PLCZ1, PLD1, PLD2, PLOD1, PLOD2, PLOD3, PLPBP, PLPP1, PLPP2, PLPP3, PMM1, PMM2, PMVK, PNLIP, PNLIPRP1, PNLIPRP2, PNMT, PNPLA4, PNPO, PPA1, PPA2, PPAT, PPCDC, PPCS, PPOX, PRDX1, PRDX2, PRDX3, PRDX5, PRDX6, PRODH, PRODH2, PRPS1, PRPS1L1, PRPS2, PSAT1, PSPH, PTDSS1, PTDSS2, PTEN, PTGDS, PTGES, PTGES2, PTGIS, PTGR3, PTGS1, PTGS2, PTS, PXDN, PXDNL, PYCR1, PYCR2, PYCR3, PYGB, PYGL, PYGM, QDPR, QPRT, QTGAL, RBKS, RDH10, RDH11, RDH12, RDH13, RDH14, RDH16, RDH5, RDH8, RENBP, RFK, RHAG, RHBG, RPE, RPIA, RPN1, RPN2, RRM1, RRM2, SARDH, SAT2, SC5D, SCD, SCD5, SCLY, SCP2, SDHA, SDHB, SDHC, SDHD, SDR16C5, SDS, SEPHS1, SEPHS2, SETD7, SETDB1, SETDB2, SGPL1, SGPP1, SGSH, SHMT1, SHMT2, SI, SLC10A1, SLC10A2, SLC12A1, SLC12A2, SLC12A3, SLC12A4, SLC12A5, SLC12A6, SLC12A7, SLC13A1, SLC13A2, SLC13A3, SLC13A4, SLC13A5, SLC14A1, SLC14A2, SLC15A2, SLC16A1, SLC16A10, SLC16A2, SLC16A3, SLC16A7, SLC16A8, SLC17A1, SLC17A2, SLC17A3, SLC17A4, SLC17A5, SLC17A6, SLC17A7, SLC17A8, SLC18A1, SLC18A2, SLC18A3, SLC19A1, SLC19A2, SLC19A3, SLC1A1, SLC1A2, SLC1A3, SLC1A4, SLC1A5, SLC1A6, SLC1A7, SLC20A1, SLC20A2, SLC22A1, SLC22A2, SLC22A3, SLC22A4, SLC22A5, SLC23A1, SLC23A2, SLC24A1, SLC24A2, SLC24A3, SLC24A4, SLC25A1, SLC25A10, SLC25A11, SLC25A12, SLC25A13, SLC25A14, SLC25A15, SLC25A16, SLC25A18, SLC25A19, SLC25A2, SLC25A20, SLC25A21, SLC25A22, SLC25A26, SLC25A27, SLC25A3, SLC25A4, SLC25A5, SLC25A6, SLC26A1, SLC26A11, SLC26A2, SLC26A3, SLC26A4, SLC26A6, SLC26A7, SLC26A8, SLC26A9, SLC27A1, SLC27A2, SLC27A3, SLC27A4, SLC27A5, SLC28A1, SLC28A2, SLC28A3, SLC29A1, SLC29A2, SLC29A3, SLC2A1, SLC2A10, SLC2A11, SLC2A12, SLC2A13, SLC2A14, SLC2A2, SLC2A3, SLC2A4, SLC2A5, SLC2A6, SLC2A7, SLC2A8, SLC2A9, SLC32A1, SLC33A1, SLC34A1, SLC34A2, SLC34A3, SLC35A1, SLC35A2, SLC35A3, SLC35B2, SLC35B4, SLC35C1, SLC35D1, SLC35D2, SLC36A1, SLC37A4, SLC38A1, SLC38A2, SLC38A3, SLC38A4, SLC38A5, SLC3A1, SLC3A2, SLC43A1, SLC43A2, SLC46A1, SLC4A1, SLC4A10, SLC4A2, SLC4A3, SLC4A4, SLC4A5, SLC4A7, SLC4A8, SLC4A9, SLC5A1, SLC5A10, SLC5A11, SLC5A12, SLC5A2, SLC5A3, SLC5A5, SLC5A6, SLC5A7, SLC5A8, SLC5A9, SLC6A1, SLC6A11, SLC6A12, SLC6A13, SLC6A14, SLC6A2, SLC6A3, SLC6A4, SLC6A5, SLC6A6, SLC6A7, SLC6A8, SLC6A9, SLC7A1, SLC7A10, SLC7A11, SLC7A2, SLC7A3, SLC7A5, SLC7A6, SLC7A7, SLC7A8, SLC7A9, SLC8A1, SLC8A2, SLC8A3, SLC9A1, SLC9A2, SLC9A3, SLC9A4, SLC9A5, SLC9A7, SLC9A8, SLCO1A2, SLCO1B1, SLCO1B3, SLCO1C1, SLCO2A1, SLCO2B1, SLCO3A1, SLCO4A1, SMOX, SMPD3, SMS, SOAT1, SOD1, SOD2, SOD3, SORD, SPCS1, SPCS2, SPCS3, SPHK2, SPR, SPTLC1, SPTLC2, SQLE, SRD5A1, SRD5A2, SRM, ST3GAL1, ST3GAL2, ST3GAL3, ST3GAL4, ST3GAL5, ST3GAL6, ST6GAL1, ST6GALNAC1, ST6GALNAC2, ST6GALNAC3, ST6GALNAC5, ST6GALNAC6, ST8SIA1, ST8SIA5, STARD3, STS, SUCLA2, SUCLG1, SUCLG2, SULT1A1, SULT1A2, SULT1A3, SULT1E1, SULT2A1, SULT2B1, SUOX, SUV39H1, SUV39H2, SYNJ1, SYNJ2, TALDO1, TAT, TBXAS1, TCIRG1, TDG, TDO2, TECR, TECRL, TET1, TET2, TET3, TGDS, TH, THNSL1, THTPA, TK1, TK2, TKT, TKTL1, TKTL2, TM7SF2, TMLHE, TPH1, TPH2, TPI1, TPK1, TPO, TRDMT1, TREH, TST, TUSC3, TXNRD1, TXNRD2, TYMS, TYR, TYRP1, UAP1, UAP1L1, UCK1, UCK2, UCP1, UCP2, UCP3, UEVLD, UGCG, UGDH, UGP2, UGT1A10, UGT1A8, UGT2B28, UGT2B4, UGT2B7, UMPS, UPB1, UPP1, UPP2, UQCR10, UQCRB, UQCRC1, UQCRC2, UQCRFS1, UQCRH, UQCRQ, UROC1, UROD, UROS, UST, UXS1, VNN1, VNN2, XDH, XYLB, XYLT1, XYLT2
Column: mmc3.xlsx-Sheet1-Supplementary_Table_3_Curated_metabolic_genes_and_pathways

Genes (1010): A4GALT, AACS, AADAC, AASS, ABAT, ABCA1, ABCC3, ABCC4, ABO, ACAA1, ACACA, ACACB, ACAD8, ACAD9, ACADM, ACADS, ACADSB, ACAT1, ACAT2, ACHE, ACLY, ACO1, ACO2, ACOT2, ACOT8, ACOX1, ACOX2, ACOX3, ACP1, ACP2, ACSL1, ACSL3, ACSL4, ACSL5, ACSM1, ACSS1, ACSS2, ACY1, ACY3, ACYP1, ACYP2, ADA, ADCY1, ADCY3, ADCY4, ADCY5, ADCY6, ADCY7, ADCY9, ADH1B, ADH1C, ADH5, ADK, ADSS1, ADSS2, AGA, AGMAT, AGPAT1, AGPAT2, AGPAT3, AGPAT4, AGPAT5, AGPS, AHCY, AHCYL1, AHCYL2, AICDA, AK1, AK2, AK3, AK4, AKR1A1, AKR1B1, AKR1C1, AKR7A2, ALAD, ALAS1, ALDH18A1, ALDH1A1, ALDH1A2, ALDH1A3, ALDH1B1, ALDH1L1, ALDH2, ALDH3A1, ALDH3A2, ALDH3B1, ALDH3B2, ALDH4A1, ALDH5A1, ALDH6A1, ALDH7A1, ALDH9A1, ALDOA, ALDOB, ALDOC, ALG1, ALG2, ALG3, ALG5, ALG8, ALOX15B, ALOX5, ALPL, AMACR, AMD1, AMDHD2, AMPD1, AMPD2, AMPD3, AOC1, AOC3, AOX1, APRT, AQP9, ARG2, ARSA, ARSB, ASAH1, ASL, ASNS, ASRGL1, ASS1, ATIC, ATP10A, ATP1A1, ATP1B1, ATP1B2, ATP1B3, ATP2B1, ATP2B4, ATP5F1A, ATP5F1B, ATP5F1C, ATP5F1D, ATP5F1E, ATP5MC1, ATP5MC2, ATP5MC3, ATP5ME, ATP5MF, ATP5MG, ATP5PB, ATP5PD, ATP5PF, ATP6V0A1, ATP6V0B, ATP6V0C, ATP6V0D1, ATP6V1A, ATP6V1B2, ATP6V1C1, ATP6V1D, ATP6V1E1, ATP6V1F, ATP6V1G1, ATP6V1H, ATP8A1, AUH, AZIN2, B3GALNT1, B3GALT5, B3GALT6, B3GAT1, B3GAT3, B3GNT2, B3GNT3, B3GNT5, B3GNT7, B3GNT8, B4GALT1, B4GALT2, B4GALT3, B4GALT5, B4GALT7, BCAT1, BCAT2, BCKDHB, BDH1, BLVRA, BLVRB, BPGM, BPNT1, C1GALT1, CA12, CA13, CA2, CA4, CA5B, CA8, CA9, CAD, CANT1, CAT, CBR1, CBS, CD38, CDA, CDIPT, CDO1, CDS1, CDS2, CEPT1, CERK, CERT1, CES2, CH25H, CHDH, CHKA, CHPF, CHPF2, CHPT1, CHST1, CHST11, CHST12, CHST2, CHST3, CHST7, CHSY1, CKB, CKMT1B, CMAS, COASY, COMT, COMTD1, COQ2, COQ3, COQ7, COX4I1, COX4I2, COX5A, COX5B, COX6A1, COX6B1, COX6B2, COX6C, COX7A1, COX7A2, COX7A2L, COX7B, COX7C, COX8A, COXFA4, CPS1, CPT1A, CPT1C, CRAT, CRLS1, CROT, CS, CSAD, CSGALNACT1, CSGALNACT2, CTPS1, CTPS2, CYB5D1, CYBRD1, CYC1, CYP1B1, CYP24A1, CYP27A1, CYP2C18, CYP3A5, CYP4F12, CYP4F3, CYP51A1, DAD1, DBT, DCK, DCTD, DCXR, DDC, DDOST, DGAT1, DGAT2, DGKA, DGKD, DGKE, DGKH, DGKZ, DGUOK, DHCR24, DHCR7, DHFR, DLAT, DLD, DLST, DNMT1, DNMT3A, DOLPP1, DOT1L, DPAGT1, DPM1, DPM2, DPM3, DPYD, DPYSL2, DPYSL3, DTYMK, DUOX1, DUOX2, DUT, EBP, ECH1, ECHDC2, ECHS1, ECI1, ELOVL1, ELOVL2, ELOVL5, ELOVL6, ELOVL7, ENGASE, ENO1, ENO2, ENPP1, ENPP2, ENTPD1, ENTPD2, ENTPD4, ENTPD5, ENTPD6, ESD, ETFA, ETFB, ETFDH, ETNK1, ETNK2, EXT1, EXT2, EXTL2, EXTL3, FADS1, FADS2, FADS3, FAH, FAHD1, FASN, FBP1, FDFT1, FDPS, FH, FLAD1, FOLR1, FPGS, FTH1, FUCA1, FUCA2, FUT1, FUT3, FUT8, G6PC3, G6PD, GAA, GALC, GALE, GALK1, GALNS, GALNT1, GALNT10, GALNT11, GALNT12, GALNT14, GALNT15, GALNT2, GALNT3, GALNT5, GALNT6, GALNT7, GAMT, GAPDH, GART, GATM, GBA1, GBE1, GBGT1, GCAT, GCDH, GCH1, GCLC, GCLM, GCNT1, GCNT2, GCNT3, GCSH, GDA, GFPT1, GFPT2, GFUS, GGH, GGPS1, GK, GLA, GLB1, GLCE, GLO1, GLRX, GLRX2, GLS, GLUD1, GLUL, GMDS, GMPPA, GMPPB, GMPR, GMPR2, GMPS, GNE, GNPAT, GNPDA1, GNPDA2, GNPNAT1, GNS, GOT1, GOT2, GPAA1, GPAT4, GPD1, GPD2, GPI, GPT, GPT2, GPX1, GPX2, GPX3, GPX4, GPX7, GPX8, GRHPR, GSR, GSS, GSTZ1, GUCY1A1, GUCY1A2, GUCY1B1, GUCY2C, GUK1, GUSB, GYG1, GYS1, H6PD, HAAO, HACD2, HACD3, HACD4, HADHA, HADHB, HAGH, HAGHL, HAS1, HAS2, HAS3, HCCS, HCST, HEXA, HEXB, HGD, HIBADH, HIBCH, HK1, HK2, HK3, HKDC1, HLCS, HMBS, HMGCL, HMGCR, HMGCS1, HMGCS2, HMOX1, HMOX2, HNMT, HPGDS, HPRT1, HS2ST1, HS3ST1, HS3ST2, HS6ST1, HS6ST2, HSD11B1, HSD11B2, HSD17B1, HSD17B12, HSD17B2, HSD17B4, HSD17B7, HSD17B8, HSD3B7, IDH1, IDH2, IDH3A, IDH3B, IDH3G, IDI1, IDS, IDUA, IMPA2, IMPDH1, IMPDH2, INMT, INPP1, INPP4A, INPP4B, INPP5A, INPP5D, INPPL1, IPMK, IREB2, ISYNA1, ITPA, ITPKB, ITPKC, IVD, KHK, KMO, KMT2C, KMT2D, KYNU, LDHA, LDHB, LDHD, LIPG, LPL, LSS, LTA4H, LTC4S, MAN1A1, MAN1A2, MAN1B1, MAN1C1, MAN2A1, MAN2B1, MAN2C1, MANBA, MANSC1, MAOA, MAOB, MAT2A, MCAT, MCCC1, MCCC2, MCEE, MDH1, MDH2, ME1, ME2, ME3, MGAT1, MGAT2, MGAT3, MGAT4A, MGAT4B, MGAT5, MGLL, MGST2, MGST3, MMUT, MOGS, MOXD1, MPST, MSMO1, MTAP, MTHFD1, MTHFD2, MTHFR, MTHFS, MTMR3, MTR, MVD, MVK, NADK, NADSYN1, NAGA, NAGK, NAGLU, NANS, NDST1, NDUFA1, NDUFA10, NDUFA11, NDUFA12, NDUFA13, NDUFA2, NDUFA3, NDUFA5, NDUFA6, NDUFA7, NDUFA8, NDUFA9, NDUFAB1, NDUFB1, NDUFB10, NDUFB2, NDUFB3, NDUFB4, NDUFB5, NDUFB6, NDUFB7, NDUFB8, NDUFB9, NDUFC1, NDUFC2, NDUFS1, NDUFS2, NDUFS3, NDUFS4, NDUFS5, NDUFS6, NDUFS7, NDUFS8, NDUFV1, NDUFV2, NDUFV3, NEU1, NME1, NME2, NME3, NME4, NME7, NNMT, NOS3, NPR1, NPR2, NSDHL, NT5C, NT5C2, NT5E, NUDT2, NUDT5, NUDT9, OAT, OCRL, ODC1, OGDH, OPLAH, OXCT1, P4HA1, P4HA2, P4HB, PAFAH1B1, PAFAH1B2, PAFAH1B3, PAFAH2, PAICS, PANK1, PANK2, PANK3, PAPSS1, PAPSS2, PCBD1, PCCA, PCCB, PCK1, PCK2, PCYT1A, PCYT2, PDE10A, PDE1A, PDE1C, PDE2A, PDE3A, PDE3B, PDE4A, PDE4B, PDE4C, PDE4D, PDE5A, PDE6D, PDE7A, PDE7B, PDE8A, PDE8B, PDE9A, PDHA1, PDHB, PDHX, PDXK, PDXP, PEMT, PFKFB2, PFKFB3, PFKL, PFKM, PFKP, PGAM1, PGD, PGGHG, PGK1, PGLS, PGM1, PGM2, PGM3, PGS1, PHGDH, PHYH, PI4K2A, PIGA, PIGC, PIGF, PIGH, PIGK, PIGM, PIGO, PIGP, PIGQ, PIGS, PIGT, PIGX, PIGZ, PIK3C2A, PIK3C2B, PIK3C2G, PIK3C3, PIK3CA, PIK3CB, PIK3CD, PIK3CG, PIK3R1, PIK3R2, PIK3R3, PIK3R5, PIP5K1A, PIP5K1B, PIP5K1C, PISD, PKM, PLA2G10, PLA2G12A, PLA2G1B, PLA2G2A, PLA2G4A, PLA2G5, PLA2G7, PLCB1, PLCB2, PLCB3, PLCB4, PLCD3, PLCE1, PLCG1, PLCG2, PLCL1, PLCXD2, PLD1, PLD2, PLOD1, PLOD2, PLOD3, PLPBP, PLPP1, PLPP2, PLPP3, PMM1, PMM2, PMVK, PNPLA4, PNPO, PPA1, PPA2, PPAT, PPCS, PRDX1, PRDX2, PRDX3, PRDX5, PRDX6, PRPS2, PSAT1, PSPH, PTDSS1, PTDSS2, PTEN, PTGDS, PTGES, PTGES2, PTGIS, PTGR3, PTGS1, PTGS2, PTS, PXDN, PYCR1, PYCR2, PYCR3, PYGB, PYGL, PYGM, QDPR, QPRT, RBKS, RDH10, RDH11, RDH13, RDH14, RENBP, RFK, RPE, RPIA, RPN1, RPN2, RRM1, RRM2, SAT2, SC5D, SCD, SCD5, SCP2, SDHA, SDHB, SDHC, SDHD, SDR16C5, SDS, SEPHS1, SEPHS2, SETD7, SETDB1, SETDB2, SGPL1, SGPP1, SGSH, SHMT1, SHMT2, SLC12A2, SLC12A4, SLC12A5, SLC12A6, SLC12A7, SLC14A1, SLC15A2, SLC16A1, SLC16A10, SLC16A2, SLC16A3, SLC16A7, SLC17A5, SLC19A2, SLC1A1, SLC1A3, SLC1A4, SLC1A5, SLC20A1, SLC20A2, SLC22A3, SLC22A5, SLC23A2, SLC24A3, SLC25A1, SLC25A10, SLC25A11, SLC25A12, SLC25A13, SLC25A16, SLC25A19, SLC25A22, SLC25A26, SLC25A3, SLC25A4, SLC25A5, SLC25A6, SLC26A11, SLC26A2, SLC26A6, SLC26A9, SLC27A3, SLC27A4, SLC27A5, SLC29A1, SLC29A2, SLC29A3, SLC2A1, SLC2A10, SLC2A12, SLC2A13, SLC2A3, SLC2A5, SLC2A6, SLC2A8, SLC2A9, SLC33A1, SLC34A2, SLC35A1, SLC35A2, SLC35A3, SLC35B2, SLC35B4, SLC35C1, SLC35D2, SLC36A1, SLC37A4, SLC38A1, SLC38A2, SLC38A5, SLC3A2, SLC43A1, SLC43A2, SLC46A1, SLC4A2, SLC4A4, SLC4A7, SLC4A8, SLC5A1, SLC5A3, SLC5A6, SLC6A14, SLC6A6, SLC6A8, SLC7A1, SLC7A11, SLC7A2, SLC7A5, SLC7A6, SLC7A7, SLC7A8, SLC8A1, SLC9A1, SLC9A2, SLC9A3, SLCO2A1, SLCO2B1, SLCO3A1, SLCO4A1, SMOX, SMPD3, SMS, SOAT1, SOD1, SOD2, SOD3, SORD, SPCS1, SPCS2, SPCS3, SPHK2, SPR, SPTLC1, SPTLC2, SQLE, SRD5A1, SRD5A2, SRM, ST3GAL1, ST3GAL2, ST3GAL4, ST3GAL5, ST3GAL6, ST6GAL1, ST6GALNAC1, ST6GALNAC2, ST6GALNAC3, ST6GALNAC6, STARD3, STS, SUCLA2, SUCLG1, SUCLG2, SULT1A1, SULT1A3, SULT1E1, SULT2B1, SUOX, SUV39H2, SYNJ1, SYNJ2, TALDO1, TBXAS1, TCIRG1, TDG, TDO2, TECR, TET2, TET3, THTPA, TK1, TK2, TKT, TM7SF2, TPI1, TPO, TST, TUSC3, TXNRD1, TXNRD2, TYMS, UAP1, UCK1, UCK2, UCP2, UEVLD, UGCG, UGDH, UGP2, UGT2B7, UMPS, UPP1, UQCR10, UQCRB, UQCRC1, UQCRC2, UQCRFS1, UQCRH, UQCRQ, UROD, UROS, UXS1, VNN1, VNN2, XDH, XYLT1, XYLT2
Column: mmc4.xlsx-Metabolic_genes-Unnamed_6

Genes (634): ABL1, ADARB1, AR, ARID3A, ARID5B, ARNT, ARNT2, ARX, ASCL2, ATF1, ATF2, ATF3, ATF4, ATF5, ATF6, ATF7, ATOH1, BACH1, BARX1, BARX2, BATF, BCL11A, BCL3, BCL6, BCL6B, BCLAF1, BHLHA15, BHLHE40, BHLHE41, BMAL2, BPTF, BRCA1, BRF1, BRF2, CD59, CDX1, CDX2, CEBPA, CEBPB, CEBPD, CEBPE, CEBPG, CEBPZ, CFL2, CHD1, CHD2, CLOCK, CNOT3, CNOT4, CPEB1, CPSF4, CREB1, CREB3, CREB3L1, CREB3L2, CREB3L4, CREB5, CREBL2, CREM, CTCF, CUX1, DBP, DDIT3, DEAF1, DLX1, DLX2, DLX5, DMRT2, DMRTA1, DRGX, DTL, E2F1, E2F2, E2F3, E2F4, E2F6, E2F7, E2F8, E4F1, EBF1, EBF3, EBF4, EGR1, EGR2, EGR3, EGR4, EHF, ELF1, ELF2, ELF3, ELF4, ELF5, ELK1, ELK3, ELK4, EMX1, EMX2, EN1, EN2, ENO1, EOMES, EP300, ERG, ESR1, ESRRA, ESRRG, ETS1, ETS2, ETV1, ETV2, ETV3, ETV4, ETV5, ETV6, ETV7, EZH2, FEV, FLI1, FOS, FOSB, FOSL1, FOSL2, FOXA1, FOXA2, FOXA3, FOXC1, FOXC2, FOXD1, FOXD2, FOXF1, FOXF2, FOXI1, FOXJ1, FOXJ2, FOXJ3, FOXK1, FOXK2, FOXL1, FOXM1, FOXN2, FOXN3, FOXO1, FOXO3, FOXO4, FOXP1, FOXP2, FOXP3, FOXP4, FOXQ1, FOXS1, GABPA, GABPB1, GATA1, GATA2, GATA3, GATA5, GATA6, GFI1B, GLI1, GLIS2, GMEB2, GRHL1, GRHL2, GSC, GTF2B, GTF2F1, GTF3A, GTF3C2, GZF1, HAND2, HCFC1, HDAC1, HDAC2, HES1, HES2, HES4, HES6, HES7, HESX1, HEY2, HIC1, HIF1A, HINFP, HIVEP1, HIVEP2, HLF, HLTF, HLX, HMGA1, HMGA2, HMGB2, HMGB3, HMGN3, HNF1B, HNF4A, HNF4G, HOXA1, HOXA10, HOXA11, HOXA13, HOXA2, HOXA3, HOXA4, HOXA5, HOXA6, HOXA7, HOXA9, HOXB13, HOXB2, HOXB3, HOXB4, HOXB5, HOXB6, HOXB7, HOXB8, HOXB9, HOXC10, HOXC11, HOXC12, HOXC13, HOXC4, HOXC6, HOXC8, HOXC9, HOXD1, HOXD10, HOXD11, HOXD13, HOXD3, HOXD8, HOXD9, HSF1, HSF4, HTATIP2, ID1, IKZF1, IKZF2, IRF1, IRF2, IRF3, IRF4, IRF5, IRF6, IRF7, IRF8, IRF9, IRX1, IRX2, IRX3, IRX5, ISL1, IVD, JDP2, JUN, JUNB, JUND, KDM5A, KDM5B, KDM7A, KLF10, KLF11, KLF12, KLF13, KLF15, KLF16, KLF2, KLF3, KLF5, KLF6, KLF7, KLF8, KLF9, KMT2A, LARP4, LBX2, LEF1, LHX5, LHX6, LHX9, LMO2, LTF, LYL1, MAF, MAFA, MAFB, MAFF, MAFG, MAFK, MAX, MAZ, MBD4, MECOM, MECP2, MEF2A, MEF2B, MEF2C, MEF2D, MEIS1, MEIS2, MEOX2, MESP1, MEX3C, MGA, MITF, MLX, MLXIPL, MNT, MNX1, MSC, MSX1, MSX2, MTA3, MXD4, MXI1, MYB, MYBL1, MYBL2, MYC, MYEF2, MYLK, MZF1, NELFE, NEUROD1, NEUROD2, NF1, NFAT5, NFATC1, NFATC2, NFATC4, NFE2, NFE2L1, NFE2L2, NFE2L3, NFIB, NFIC, NFIL3, NFIX, NFKB1, NFKB2, NFYA, NFYB, NFYC, NKX1-2, NKX2-1, NKX2-5, NKX2-8, NKX3-1, NKX6-1, NKX6-2, NKX6-3, NPAS2, NPDC1, NR1D1, NR1D2, NR1H2, NR1H3, NR1H4, NR1I2, NR2C1, NR2C2, NR2F1, NR2F2, NR2F6, NR3C1, NR5A2, NRL, NUAK1, ONECUT2, OVOL1, OVOL2, PATZ1, PAX5, PAX7, PAX8, PAXIP1, PBX1, PBX3, PBX4, PDX1, PEG3, PHF8, PHLDA2, PITX1, PKNOX1, PLAGL1, PML, POLE3, POLE4, POLR2A, POLR3A, POLR3G, POU2AF1, POU2F1, POU2F2, POU2F3, POU3F1, POU5F1, POU5F1B, POU6F1, POU6F2, PPARA, PPARD, PPARG, PPARGC1A, PRDM1, PRDM16, PRDM6, PRNP, PRRX1, PRRX2, PSMD12, RAB14, RAB2A, RAD21, RARA, RARB, RARG, RB1, RBBP5, RBMS1, RBPJ, RCOR1, REL, RELA, RELB, REST, RFX2, RFX5, RFX8, RNF138, RORA, RORB, RORC, RREB1, RUNX2, RXRA, RXRB, RXRG, SAP30, SETBP1, SETDB1, SF1, SHOX2, SIN3A, SIRT6, SIX1, SIX2, SIX4, SMAD1, SMAD3, SMAD5, SMARCA4, SMARCB1, SMARCC1, SMARCC2, SMPX, SNAI1, SNAI3, SOX10, SOX11, SOX12, SOX13, SOX15, SOX17, SOX18, SOX2, SOX21, SOX4, SOX5, SOX6, SOX8, SP1, SP100, SP2, SP3, SP4, SP5, SP6, SPDEF, SPI1, SPIB, SREBF1, SREBF2, SRF, STAT1, STAT2, STAT3, STAT4, STAT5A, STAT5B, STAT6, SUPT20H, TAF1, TAF7, TAL1, TBL1XR1, TBP, TBPL1, TBX1, TBX15, TBX19, TBX2, TBX21, TBX6, TCF12, TCF21, TCF3, TCF4, TCF7, TCF7L1, TCF7L2, TEAD2, TEAD3, TEAD4, TEF, TFAP2A, TFAP2B, TFAP2C, TFAP4, TFDP1, TFDP2, TFE3, TFEB, TFEC, TFF3, TGIF1, TGIF2, THAP1, THAP11, THRA, THRB, TMEM33, TP53, TRAF4, TRIM28, TRPS1, TWIST2, U2AF1, UBTF, USF1, USF2, UTP18, VAX2, VDR, VEZF1, WT1, XBP1, XRCC4, YBX1, YY1, ZBTB1, ZBTB14, ZBTB17, ZBTB26, ZBTB33, ZBTB40, ZBTB43, ZBTB7A, ZBTB7B, ZBTB7C, ZC3H11A, ZDHHC15, ZEB1, ZFHX2, ZFHX3, ZFP64, ZFX, ZFY, ZHX1, ZIC1, ZKSCAN1, ZKSCAN8, ZMIZ1, ZNF124, ZNF143, ZNF148, ZNF16, ZNF189, ZNF205, ZNF217, ZNF223, ZNF226, ZNF229, ZNF235, ZNF25, ZNF250, ZNF263, ZNF274, ZNF281, ZNF282, ZNF284, ZNF319, ZNF32, ZNF322, ZNF333, ZNF337, ZNF33B, ZNF341, ZNF354C, ZNF358, ZNF362, ZNF384, ZNF416, ZNF429, ZNF444, ZNF454, ZNF467, ZNF471, ZNF483, ZNF502, ZNF513, ZNF552, ZNF562, ZNF568, ZNF57, ZNF575, ZNF579, ZNF582, ZNF583, ZNF586, ZNF607, ZNF667, ZNF672, ZNF674, ZNF71, ZNF710, ZNF713, ZNF721, ZNF740, ZNF84, ZNF880, ZNF91, ZSCAN16, ZXDA
Column: mmc4.xlsx-Metabolic_regulons-Unnamed_6

Paper: PMC11663789 (part 1 of 3)
